Paper: PMC12415860
Source: Rummagene, which extracts columns of genes from supplementary tables. Genes are given as human symbols even where the study used another organism, and not in the table's order.

Column: elaf013.nxml-Table_4-Gene; elaf013.nxml-Table_5-Gene
Genes (5): BTNL2, HLA-DQA1, HLA-DQB1, HLA-DRA, HLA-DRB1
